Paper: PMC6414622 (part 2 of 2)
Gene lists read by software from the paper's tables and supplementary files (Rummagene). Names were converted to human gene symbols, whatever the organism studied; row order is not kept.

Column: 41598_2019_40786_MOESM2_ESM.xlsx-S2d_Fusions-gene_1
Caption: Supplementary Dataset 1-10
Genes (15): CSF2RA EP300 ZEB2 CRLF2 KMT2A SH2B3 IGH MEF2D CXCR4 ZNF846 PAX5 DUX4 IKZF1 BCL2 JAK2

Column: 41598_2019_40786_MOESM2_ESM.xlsx-S2d_Fusions-gene_2
Caption: Supplementary Dataset 1-10
Genes (18): ERP29 PYGO2 CRLF2 MKRN1 DDC CSF2RA PAX5 CBFA2T3 JAK2 ZNF846 IGH BCL2 MLLT3 CFAP299 CXCR4 ZNF384 DUX4 ZEB2

Column: 41598_2019_40786_MOESM2_ESM.xlsx-S4b_Meth_silencing_and_facilita-gene
Caption: Supplementary Dataset 1-10
Genes (407): CYP26B1 MTUS1 SGCE ARHGAP6 TMSB15A ADARB2 TMEM52 RAI14 GABRB3 HS3ST3B1 ACAA2 CCN2 ARK2C OPRK1 TOP1MT SATB2 DDAH1 TJP1 GATA3 ANXA5 SIX5 LRRC8C CCR6 NRG3 CXCL14 CADPS CLGN CHRM3 PLVAP STC2 RGMA SLITRK5 FAM184B EYA4 PIK3CD TMEM184A SOX9 ADAMTS15 NCKAP5 PLPP3 CDC42BPA UNC13B SLC32A1 PDGFA C12orf42 PEG10 BNIP3 ARHGAP24 IRX3 SYNE3 IFT38 NXN FRZB KSR1 CPVL ISM1 ANKRD30B PRRG1 MTX3 COL23A1 EFCAB6 CRMP1 MORN1 TUB SLC2A9 CA6 APBB1 GAS2L3 CHST15 PTCRA JCAD GPC1 FMOD STK33 VIPR2 SFXN1 PTPRM CACNA1H ZC3H12C INHBB KCNQ1 PLXDC2 CDH5 MAP1A MERTK EFNB2 UNC79 PRR35 DUSP23 PPP2R2C ITGB1BP2 GLI3 PIEZO1 XKR6 ADAMTS3 ARPP21 HHIPL1 PCBP3 INSM1 TMEM200A TBC1D8B FBLN2 PRR5L NACAD CCN1 NTRK3 ATP10A ACTA1 CRYBB3 EGR4 KCNK3 KCNQ5 ULBP1 ADAM11 ID4 NCAM2 TMEM144 UCKL1 BRINP2 STON2 CHAT CHRNB4 CHRDL1 TUFT1 CASP10 TCERG1L CNIH3 CDK14 EVA1A DCTN4 CPAMD8 PTPRE LDLRAD3 LY6G5C PREX2 PARD6G LY6H CASKIN1 SCG3 GFRA1 HDX CSNK1G3 PCCA SPATA18 GLT1D1 SOX8 FBXW7 FAM47E ZNF470 MED13L CCDC85C PRELID2 KCNJ12 NOS2 ARHGEF12 FBXO39 MTRR ZBTB46 ZNF516 CUEDC1 BTNL9 ZFHX3 MITF HIVEP3 DDX21 CTSV SMOC2 GOLIM4 GHR MAPKAPK3 TBCD GRIK5 CTPS1 SEMA5A TIAM2 VSIG10 EML1 MYO1B MYO1C ARHGEF25 IGF2 ASPH PTPRG PDZD2 SULT1A1 CREB5 RASAL1 CCDC57 MMP28 PDGFD CDS1 GALNT2 JAKMIP3 PEX2 GDF10 EVC2 SDK1 BMP4 AJAP1 IRX1 SORBS1 AGAP1 MPIG6B GPC6 YES1 TLCD5 CNTN2 RGS12 PHF21B HSF5 MARCKS NRXN3 PROM1 ITGA6 CDH4 RNF157 C12orf75 IGFBP3 STARD13 CKMT2 CBX1 MAP7D2 GAB1 DOCK6 CMTM2 TNXB TPO DLL3 SPATA6 MATK IFITM2 LIMS2 VENTX GAS7 DACH1 HDGFL3 SLC2A8 CIBAR1 EVI5 DSG2 DENND3 CTHRC1 ADCY1 CHM KCNG1 PHGDH TACC2 MUC4 NOS3 ZNF462 KLF11 SH3RF3 TNS3 TSNARE1 CDX2 ENTPD8 EBF3 FAT4 SEMA6A PMP22 NBEAL2 PRKCZ MID2 TC2N ASAP1 HS6ST2 PLEKHA5 URAD CECR2 ANTXR1 TAFA2 CAMTA1 WNT9A MACROH2A2 CTNND2 NEBL PABPC4L CCDC3 EYA1 TNFRSF11A PDE7B NPY GALNT17 ZNF492 ADGRF1 MPRIP CACNA1A GPT2 ARHGAP29 MAST4 SHANK2 NKAIN4 CRYM SETBP1 ZNF568 B4GALNT1 MCTP1 TSPAN9 DDHD2 RGMB NDUFAF6 CEBPE BMPR1B PAM FAM110B ACTR3C QTGAL VWA2 BDKRB2 PGBD5 NKAIN3 ZEB2 ARHGEF10 NLRP12 SETD6 MS4A6A STOX2 TOX2 SLFN12L LMCD1 WNT16 EXT1 ITGB2 SNX29 PCDH9 SGIP1 MTMR8 GRAMD2B SHROOM3 ABHD11 DPP4 SCNN1A TOX3 SEMA6D BEGAIN LCN6 PLG FLI1 ZFP37 CACHD1 PEAK1 PI4K2A C4BPB RASGEF1C TEKT3 USP32 FSD1 SLC66A1 MKRN3 CAPN2 SPRED2 SGCB CTSZ NETO1 ENAM SLCO2A1 HLA-DOB GDNF GSDME CDC42BPB RP1L1 IFITM3 NPHP4 ADAMTS9 SLC12A6 AKR1E2 PON2 PCLO LUZP2 CNR1 TDRD10 LAMB1 TM6SF1 CAST SLC25A25 PTGFRN ARMCX4 PDE1C FSTL4 TSPAN15 GPHN MGAT5B CELSR1 ADGRL3 PRELID3A ANK2 CELF2 BCL6 PPIC IGF1R DHRS9 NDFIP1 CACNA2D1 SGK1 OSMR ADGRG1 PTPRS LIMCH1 BMP2 RAPGEF5 PCDH17 LGALS3BP GLI2 WT1 DDO PRKG2 EXOC6B

Column: 41598_2019_40786_MOESM2_ESM.xlsx-S5b_Relapse_alterations-Unnamed_0
Caption: Supplementary Dataset 1-10
Genes (23): TACR1 SETD2 ARID1A H2BC17 ACO1 CREBBP KMT2D PRPS1 SENP3 HDAC3 EZH2 PTPRD NR3C1 ASXL1 NT5C2 ZNF483 TP53 PFAS PTPN11 AGBL1 RBM47 ATRX FPGS

Column: 41598_2019_40786_MOESM2_ESM.xlsx-S7a_Proteome_expression-Gene_names
Caption: Supplementary Dataset 1-10
Genes (1418): PDP1 CYCS AK2 VAT1 UBQLN1 SPTAN1 HCLS1 OGT BSG POLDIP3 XPO1 PPM1G SLC27A3 HSD17B4 CCDC47 PCMT1 POLR2B HDGF VRK1 GTF2I NUCB1 STING1 VDAC2 MSRA SLTM IDH2 RCSD1 SMARCC1 IMMT SAR1A ISOC2 RPN1 CCAR1 RBM14 EIF4A3 SON INPP5D FAM107B ACP1 UFD1 PPIB CLPTM1 IARS2 CAPNS1 NDUFV1 H1-10 EIF3A PSMA7 SMC4 PGK1 PARK7 PRMT5 UBE2I TCOF1 AP2A1 ARPC1B SSR3 TAPBP LEMD3 TMX1 UQCRB RPL10A P4HB HADHA SNRPD1 FIP1L1 M6PR GLS ATP5PB SF3A2 PIK3R1 TARDBP PRDX4 ABCB10 MCM6 BAG6 YBX1 AKR1B1 DDX39A DDX1 CGGBP1 ESD PFKL DPM1 MRPL1 THYN1 OXCT1 TMEM43 BAX PCYOX1 RFTN1 BCAP31 BCLAF1 CPSF3 DDX42 VAPA NAPA DLD NCSTN RPS14 PSME3 IVD TMSB4X RBM5 FAF2 SLC25A11 PRPF8 MTA2 MSH6 DDX46 AFG3L2 PRDX1 PRKAR2A PSMA6 BCS1L DYNC1I2 RPS6 POLR1C PSMD14 CAPN1 ETFA DNTT RSL1D1 FASN ZFR ARL8A CD47 NDUFB9 HSPH1 ALDH18A1 CYFIP2 DCTN2 PSMC3 MDH1 ANXA5 LTA4H ITGB2 ETFB NDUFA10 STIP1 PPIH PSMD2 ACTN1 NUP155 PSMB3 SLC3A2 DNAJC11 TOMM22 PRDX5 RALB ALOX5AP MRPL24 SRP14 STT3A ELMO1 SCAF4 DTYMK CLPX TRIM28 CRAT TRIM22 DPP3 SERBP1 RAP1B KPNA3 TUFM TMEM109 SPTBN1 H1-5 OSBPL8 SPTLC1 FARSA MTDH SMARCD2 SUPT5H DAP3 MRPL40 VCL EFHD2 NUP205 EIF3G FKBP3 NPEPPS RACK1 LDHB VPS35 AARS2 SPTLC2 SMC2 RFC5 PDHB GLG1 MARCKSL1 PSIP1 KIF5B SYK RPS20 SNRNP70 ANXA1 TOP1 PSMD6 SFXN1 NDUFV2 SUPV3L1 DDB1 NXF1 CPNE1 SMC1A PSMA2 TST SPCS2 RPS4X TM9SF2 ARHGEF1 ME2 RFC4 CDC42 SRP68 PSMB2 HMGB1 TOP2B NEK9 FEN1 ATL3 PPP2R1A NUP98 PTRH2 ARHGDIA NIPBL DDOST RPS13 SLC4A1 FKBP15 ATP5MG ACOT13 UQCRC2 THOC1 PLCG2 ILF3 TMEM11 MOGS MAP4 ANP32A TERF2 NIPSNAP2 PMPCA SHMT2 PRPF6 HUWE1 AQR HNRNPH2 PEBP1 PPIA HNRNPD TAPT1 CAD RDH14 MESD XRCC6 SEC11A IDH3B LPCAT3 TMED4 ATP2B4 TPD52L2 MCM2 SCFD1 HTATSF1 SH3KBP1 SOD2 ACTN4 GMPS ERP29 CNP SART3 SYNCRIP ABCB7 HNRNPA3 SERPINB9 NDUFA13 MFN2 CHERP VPS13C FH PABPN1 PPP1R8 IMPDH2 NDUFA9 HK1 TWF2 THOC5 ARL6IP5 EPS15 THOC6 API5 EIF3L G6PD ATP5F1C YWHAE DNM1L GALNT2 CHCHD3 MYDGF FLOT2 DDX47 SRSF9 PSMA1 ATP6V1B2 HYOU1 TOMM20 NDUFS1 DAGLB NOP2 ARHGAP1 PDS5A DDX5 CNPY3 ACSL3 ABCF1 HSP90AB1 ELF1 SNW1 HSD17B10 UGGT1 BCL2L13 MRPS7 RAB7A HLA-DRB1 HNRNPH1 RPL27A CALU YWHAG POR RAD21 NARS2 CLIC1 SEC24C RBM17 PGRMC2 RPL8 VAMP2 PSMD1 GSN PRXL2A ILF2 MRPL38 CISD1 UBE2N CCT3 WDR1 SQOR STX7 STOM CYB561D2 PBRM1 CKAP4 BASP1 CLINT1 MTHFD1 DCXR DLAT PREB RBM4 SH3BGRL LYAR RPA1 SRSF2 ACSS1 LIG3 RPS17 SMARCA5 PSMD5 ANXA4 PSMA4 LEO1 USP7 HNRNPUL1 CLPB ATP5F1B CSTF1 PSMB10 IQGAP2 SAE1 CPOX GNA13 DYNC1LI1 RCN2 ALDH7A1 MRE11 NUDT21 EIF4A1 COPB2 PEX11B PTPN6 NUDC ALDH4A1 HSPA5 YWHAZ MRPL13 HNRNPU ENO1 CPT2 FDPS GSTP1 STRBP IPO5 TUBA4A PCNA NSFL1C CALR ATXN10 PSMB8 BCAS2 AP2B1 PDLIM1 SYMPK CYBB SDHB NOP58 HSPA4 CCAR2 SMARCA4 RFC1 HMOX2 SLC25A24 EMC3 ACSF3 CAP1 SKIC8 PDCD6IP MPP1 DIAPH1 IK COX6C MCM3 PDHA1 MAVS HNRNPF ACBD3 RAB21 RAB5C HADHB DCK NUMA1 LAMTOR1 LRRC8C PSMC6 MRPL4 HPRT1 SLC25A5 COX7A2 COQ5 FUBP1 RPS15A PSMC5 PDCD6 DCTN1 FERMT3 RAB5B PRPF40A COPG1 SMCHD1 ANXA11 BPI HNRNPDL MKI67 U2SURP ATP5PF SLC2A1 BPNT1 ACTR1A CDC73 TOR1A NDUFA5 LCP1 SRP54 SRSF10 FAM120A CYRIA ATP2A3 MYO18A SART1 PDIA3 EZR WAS AIMP1 MRPL9 ZW10 RPL22 EIF4G1 SRSF11 TAP1 STIM1 EIF2S1 RHOT2 B2M ANXA6 VPS26A WDR5 PRPF4 TMED9 HP1BP3 TSNAX ATP13A1 OXSM ECI1 CSK CUTA SCARB2 CTSD RAB27A CANX PTGES2 CBX3 MTREX HACD3 GPD2 ATP5F1D CDK5RAP3 DOCK8 SUPT16H CYB5A SLC25A3 TOMM40 MBOAT7 PTPRC EIF3B ACAA1 BET1 NDUFA6 CCT5 ZNF207 CCT6A NDUFS2 FLII PIK3AP1 RPL23A TPM4 TCERG1 CD44 ADAM10 NBAS ACSF2 USP14 PAICS GGH MDH2 FAHD1 MAT2A NARS1 SLC25A12 HSPE1 RPL32 RPL36 RAB18 PRPF19 MATR3 APMAP LAMTOR2 CNDP2 SUCLG1 TUBA1B SMARCB1 MYG1 PSAP PABPC1 SSR4 PSMB4 NUCLEOLIN NIT1 TMED10 DCAKD PLRG1 PRP4K GSTO1 PPP1CA MRPL39 TAP2 DDX6 CORO1A MFAP1 NEDD8 LUC7L3 YWHAB SRSF1 STXBP3 DGLUCY RAD23A COMT MRPS27 EPB41 NUP62 SNU13 MYL6 PPP1R18 HPCAL1 XAB2 CBR1 GRHPR CNOT1 SRI ANXA3 SCAF8 AGPAT5 SYPL1 ZC3HAV1 COQ8A METAP2 ATP5ME PAK2 PTCD3 MAPRE1 PIGS RPS16 ALDH9A1 ACAA2 ACOT9 GNL3 LAMP1 RCC1 HNRNPK CCT2 ADD1 SRP72 VDAC1 STAG2 ALDH5A1 EMC2 CPSF6 HSPA8 NCKAP1L XRCC5 PTPN1 SACM1L BUB3 SF3B6 CAPZA2 DARS1 PSMD8 ERLIN2 GSTK1 STOML2 PSMA5 ACADS PRMT1 MRPL11 MTA1 DDX39B AHCY CKAP5 RNF213 PRDX2 LETM1 GDI2 ZMPSTE24 PDS5B HNRNPR ATP5PO RAB10 CAPZB PSMC2 DDRGK1 ACSL5 RPL17 CAND1 TMX2 DEK UBXN1 CS PELP1 EEF1D SEC23IP MCM4 PUF60 TMT1A SCAMP2 RPL3 FXR1 LMNA NUP107 SNRPA1 TPP1 USP5 ITGB1 FDXR MRPL21 SSBP1 NHERF1 STX4 ADNP TRMT10C CPSF2 MRPS23 UBQLN4 FUBP3 AIFM1 PRPF38B DRG1 NPM1 RPSA LMAN2 NAP1L4 STAT1 CDKN2AIP DOCK11 U2AF1 ECH1 COQ9 OTUB1 FECH ALOX5 SMARCA2 RTRAF CD9 CPNE2 SNRPA COPE RHOT1 NDUFA12 MTCH2 SLC25A20 CISD2 VDAC3 AGPS GIMAP1 RTN4 TIMM44 AKR7A2 ACAD8 OPA1 ALDH6A1 TMX3 ERGIC1 SEC22B LAP3 HARS1 PUS1 FKBP5 UQCRC1 TOMM70 ATAD1 RPL4 ACAD9 ERG TXNL1 UBXN4 LMNB1 SSB PAFAH1B1 TSFM CHMP2A RMDN3 MCM5 RALY RPL18 RNF20 DHX9 PARP1 UMPS HVCN1 COPS4 PSMD12 RPS3A KTN1 LSM2 ZC3H11A PDHX SRPRB RUVBL2 RTCB S100A9 FLOT1 NUP93 VARS1 NAMPT UBR4 ZC3H4 TSLIG3B CCT7 RPLP2 SARNP SF1 APOC3 MAD1L1 CRNKL1 UBE2V2 KRT2 RAD50 ATP6V1A DDX24 CSE1L NIPSNAP3A CCDC51 AHSA1 GCN1 PRPF31 YLPM1 MSN MAGT1 LRPPRC RAN ETHE1 TIMM50 APRT AP1G1 PPIE ATP5F1A GATAD2B FXN COX4I1 ACTL6A ITGAM RPL11 CTSG EIF2S2 STT3B DYNC1H1 ARPC2 AK3 DDX17 FKBP8 HNRNPH3 FAHD2A U2AF2 MCM7 CBX5 DHX30 SPRYD4 GOT2 NFU1 C1QBP SLC25A13 CACYBP EPRS1 NAP1L1 WBP11 CRYZ OAS2 SMU1 ISCA2 SERPINH1 RPRD1B LRRC59 ESYT1 HNRNPL MDN1 RANGAP1 HSD17B12 MIA3 TPM3 GFM1 IBA57 SEC31A PAFAH1B3 RNH1 DBI CDC5L CPSF7 CYRIB DNAJC5 CDV3 NNT TCL1A LMNB2 PGAM1 PRDX3 SYNE2 BRD3 PGAM5 MLEC VAPB UGP2 SMARCE1 MSH2 VCP RFX5 TUBB HSPD1 LNPEP PSMD4 GLOD4 MRPS31 ERLIN1 PSMD11 PCBP1 LONP1 SFPQ NUCB2 HMGCL CRKL SUCLG2 DARS2 CTNNBL1 RHOG AKR1A1 KPNB1 THOC2 GNS PSME1 EEF1G HSP90AA1 CYB5B THRAP3 NSUN2 LPCAT1 EIF4A2 LARS1 RBM12 EFTUD2 RPN2 ACAT1 TMLHE PPP1CB GOLGB1 LARP7 ATP5MF NDUFS7 SF3B3 ARHGAP4 RUVBL1 ERP44 EHD1 NAGK RPS7 ITPR1 VPS29 SND1 SUPT6H TRA2B TMPO CYC1 EIF3M TFRC NSF AARS1 RPS5 CPT1A PDPR RCN1 MZB1 SUGP2 SEL1L LGALS3BP GUSB BCAT2 PBXIP1 PCK2 DBT FUS HNRNPC CIRBP PSME2 RAB2A S100A8 ATAD3B PSMB9 PTBP1 COPZ1 LRRFIP1 HLA-A TM9SF3 SRRT HBB AP1B1 CCT4 BRI3BP SERPINB1 RPS12 HSDL2 PRDX6 CFL1 PSMA3 SMARCC2 SSR1 SF3A3 GNB1 HM13 RAC2 DNPEP EIF3D DCPS RPL7 CCT8 MRPL22 TXN MTHFD1L ALDOC DNAJB11 APEX1 RPS2 GSR CBFB CLTC DPP7 HSD17B11 UBA6 ACADSB HNRNPUL2 SIN3A RBM10 ATIC ATP5PD ALDOA MAGOHB YARS2 ABHD10 ATP1B3 TERF2IP CSTF2 CAPRIN1 MPG RAP2B RAB5A IFI16 AGK TMEM205 BACC1 TFAM STRN RAB1A RPL12 TCEA1 RBM8A SCP2 NOP56 FKBP1A H4C1 BTK NASP SF3B2 PHB2 HDAC1 RPS9 RPRD2 LSM4 SELENOH EMD MPST RPL13 UFL1 SYNE3 COPB1 PITRM1 NACA TECR HIBADH UBA1 LTF MYL12A GCA ERH ATP6V0D1 DIABLO DBN1 ATP1A1 SNRPD3 ARCN1 RPL10 IDH3A RBM25 BDH1 PRKAR1A CSTF3 COPA DIS3 PDIA6 CPSF1 EXOSC4 DNAJC13 PITHD1 GATD3 ANP32B RER1 AP1M1 ATP5MK NCBP1 STRAP HNRNPAB DHODH POLDIP2 LSM8 SSRP1 RPS18 FARSB TPR SRPRA MICAL1 HSPA9 VIM STK4 CLPP DLST UHRF1 RRBP1 ARHGAP45 PNN SLC25A10 RPL7A MRPS30 SRRM2 PA2G4 STXBP2 PSMC1 GATB RBBP4 PMPCB TKT ATPAF2 CELF2 NDUFB10 TPI1 RANBP2 DHX15 MYO1G RARS1 G3BP1 HLA-DRA CTBP1 HEXB TNPO1 VIRMA RPL14 ABHD16A ZC3H18 OGDH TXNDC5 RAB6A MANF RECQL DOCK2 FLNA ZNF638 PTMA SNAP23 DHRS7 ASAH1 GNB2 TIMM9 DHRS4 TXNRD2 GNAS NUP54 DNAJA1 HADH DNAJC9 ERO1A YBX3 TRABD MYH9 S100A4 IARS1 ACO2 CYB5R3 ANXA7 GPX1 PML SAMM50 MCCC2 GPI ARHGAP25 CYB5R1 DEF6 TMOD3 FTL KGD4 H1-2 EIF3E SARS2 GNAI2 PRPS2 EEF2 TPT1 RBMX RAB14 ACTR3 CDC37 TBCA ACADM SDHA HNRNPM YWHAQ FBL GNAQ RBM39 YARS1 L2HGDH HSP90B1 NDUFB4 NSDHL FMNL1 TRAP1 PPA1 MME PDE12 CAPZA1 RPS19 ELOC RPS3 NAT10 CARS2 PSMD13 UBTF GRK2 PKM USP39 DNMT1 BLMH LDHA AHNAK CHD4 TRIM25 SFXN3 GET3 ACTR2 IST1 BRD4 CCNK CLIP2 PHB1 DAD1 DNM2 FABP5 SLC25A6 HIBCH PSPC1 TBC1D15 DNAJC8 RPL5 GTPBP4 ARPC4 PRKCB OCIAD1 IDH3G CSTB SEC63 UPF1 SCCPDH MRRF PLIN3 RPS8 MRPL55 ARHGEF2 KHSRP HMGB2 IQGAP1 ALYREF TSN PRKDC PSMB1 NDUFA8 MYBBP1A TTLL12 EMC1 NADK2 MCCC1 UQCRQ LBR UBA2 PNP XRN2 TMED7 MBLAC2 STMN1 NUP210 NUDT5 LRRC47 PGRMC1 BNIP1 RAVER1 RPS11 GCDH HAT1 PRPF38A PRPF3 SRSF3 MT-CO2 ACADVL TCP1 RMDN1 PSMD3 MYH10 BCKDHA NDUFS3 QKI TAGLN2 SF3B1 PACSIN2 SAFB HNRNPA2B1 RPL27 ARID1A GMFG CUX1 EIF4G2 TPP2 SAFB2 CAT RDH11 EVL DDX21 RPS24 MCU HBA1 RCC2 ETFDH PGM2 SASH3 TALDO1 ANP32E IRAG2 ACTB MRPS22 ACLY IL16 EIF6 SUCLA2 NONO SLC25A1 TLN1 PGD FTH1 ATP2A2 YWHAH RPL6 LMAN1 PFN1 CDS2 GAPDH TOR1AIP1 MRPL37 RAD23B CALM1 SMC3 RTN3 PAX5 ECHS1 MPO GBE1 SNRNP40 PCBP2 SUN2 LARS2 RAB8A RPS25 FLNB MIX23 SLC25A22 FAM162A ACIN1 ARHGDIB HEXA PRKCSH GLB1 DPYSL2 HDHD5 MMUT TMEM126A ARL8B PSMC4 SF3A1 DDX3X SNX2 USO1 ARF6 ADPRS PPA2 ESYT2 HNRNPA0 ACOT1 SRSF7 GTF2F1 GNAI3 LASP1 CAPG PLEC HCFC1 POLR2A ADA PNPT1 ARMC10 TUBB4B PGLS GANAB MRPL44 ADAR ELAVL1 MRPL15 MACF1 KHDRBS1 CPNE3 PDIA4 HTRA2 DECR1 SLC1A5 EIF5B HINT2 SAMHD1 PPP1R12A EIF3F MACROH2A1 COX5B SRRM1 CNPY2 RNMT DDX23 LUC7L2 ATAD3A DUT HACL2 SNRNP200 HLA-B SKP1 KARS1 SNRPD2 NME1 ERAP1 MRPL12 NCLN

Column: 41598_2019_40786_MOESM2_ESM.xlsx-S7b_Proteomics_RELvsID-Gene_name
Caption: Supplementary Dataset 1-10
Genes (117): TIMM9 MYH9 GIMAP1 TAP2 LBR GSTP1 TXN TKT SELENOH USP5 SUGP2 GPI LDHB COQ9 ZFR TMT1A PKM SYNE2 PRXL2A ANXA5 AHSA1 RPL23A LPCAT3 VIM NAMPT H1-10 COQ5 LRRC59 PGD FERMT3 CLIC1 UBE2N ALDOA LRRC8C LMNB2 ATP5MK ESYT2 TERF2 PGK1 MPO VAPB CDS2 ARHGDIA HNRNPC RPL14 CGGBP1 LMNA TMPO ITPR1 SRSF2 MBOAT7 MPP1 RPL36 ALDOC CNDP2 ZW10 TLN1 UFL1 ANP32E TALDO1 ANXA1 TMLHE APRT WDR1 ZC3H18 TAPBP RPL17 SRSF1 GFM1 DDRGK1 PCK2 BCAP31 NEDD8 TPT1 SYPL1 TMX1 MDH1 LEMD3 SART1 SUCLG1 PNP RPS17 RPL7 PSMB4 OSBPL8 SYNE3 PGM2 BDH1 COX7A2 VCL GLG1 MRPL21 MAVS ACSL3 ACTN1 GDI2 ERH PDHX SLC25A24 MDN1 PRPF3 PRDX6 LCP1 RPL8 AGPAT5 G6PD HLA-DRB1 TSN CTSG PFN1 ACLY PBXIP1 PGAM1 HLA-DRA HVCN1 RPL3 TMEM109

Column: 41598_2019_40786_MOESM2_ESM.xlsx-S10_cancer_genes-symbol
Caption: Supplementary Dataset 1-10
Genes (997): FOXO4 FPGS DNMT3A BTK MYO5B SUFU FEV SETBP1 TLX1 KDM5A MLH3 ZNF292 PDCD1LG2 RTN4 WT1 RAB40A TCF4 CSMD1 NIN ETV1 CRLF2 TRIM33 CREBBP PPP2R5A PKD1L1 CEP43 RSBN1L PTPRU LSM14A HNRNPA2B1 TTLL9 PGR CEP290 SS18L1 TP53BP2 SMARCA1 POU2F2 PPP6C PLCG1 MEN1 SETDB1 PCM1 WIPF1 TAP1 MAFB GUSB NKX3-1 POT1 SLC26A3 CLCC1 NCF2 IKZF3 CCT5 AKAP9 EZH1 FOXP1 ADCY1 ARFGAP3 NR2F2 SCAI NCOR2 CRTC1 ASXL2 KAT6A WNT5A TJP1 TLE4 TRAF2 HEY1 ITK CCNB1IP1 SSX1 MED12 H4C9 GNA13 ODAM NTRK3 SPEN TFEB SMARCA4 TXNDC8 CBLC G3BP2 RSPO2 TP53 BCL7A JMY SEC24D TERT TRIM23 PRPF8 ITSN1 SMC3 OMA1 SSX4 NPM1 RARA PICALM ITGB7 EP300 LRP6 TYK2 DST ING1 KCNJ5 HNF1A HOXA9 TCF12 MFNG LIMA1 LIFR ELF4 KDM5C CHD1 BRCA1 RHOA NTRK1 SOX2 DHX15 TRIP10 RGS3 ASPM DEK FMR1 TRRAP PIK3CA CDX2 CTCF PTPRG BMAL1 JARID2 MLLT6 CEBPA ELN NCKIPSD DLG1 TMPRSS2 HOXA11 USP8 FLT4 MSI2 PAX7 CAPN7 PATZ1 NCK1 ECT2L IGF1R CUL3 CCAR1 SHTN1 RET ZRSR2 ACKR3 CNTNAP1 MED17 MYCN ATP2B3 ROS1 G3BP1 ALK BCL2 PTPN14 NRG1 EEF1A1 FAT2 MAGEC3 WDCP VIM PPP2R5C CTTN MAP2K2 SGK1 CALR SHMT1 ERCC2 H3-3A PCBP1 MXRA5 SOS1 TGFBR2 MALT1 ZFP36L1 BCOR PCSK7 CREB3L2 TBL1XR1 POLR2B EIF2S2 MCM8 RASA1 CNOT3 PBX1 SIRT4 TENT4B SLC34A2 LCP1 AKAP6 PAFAH1B2 TUSC3 BCL3 TET2 SERPINB13 HSP90AA1 IGF2R NFKBIE EFTUD2 TAL2 ANKHD1 FAT4 ZNF331 PCSK5 KLF6 ROBO2 CLTC SETD2 CDK12 HRAS PLXNA1 CLP1 MYC NR3C2 DNER TFG RPL22 BPTF CDKN1A CLASP2 BIRC3 KMT2A BAZ2B COPS2 ATP6AP2 CNOT1 ARID5B NSD1 MAGI1 SFPQ TRAF3 PPFIBP1 VPREB1 NF1 ELF1 FBXW7 HOXD13 SMARCD1 ABL1 PCSK6 WIF1 CHEK2 RALGDS CBFA2T3 ACVR2B CDC73 EPC1 TAL1 CAT PEAK1 GNA11 PTPRB TSC2 ETV6 C3orf70 TRIP11 EEF1B2 CNKSR1 ABI1 CAP2 B2M NCOR1 BCL10 ZNF471 SLC4A5 RANBP17 MLLT1 STK4 HLA-B PRSS1 TAF15 FH CHD4 ESR1 PAX3 NUP93 ELF3 ZFHX3 BLNK HCFC1 NCKAP1 CDKN2C HOXA13 PBRM1 CLOCK TAF1 USP7 BTG1 HDAC3 ZNF521 CD79B TRPM2 BRD3 KTN1 MAP4K3 RYR1 ARHGEF6 SMO ZEB2 HLA-A SPECC1 HMCN1 NOTCH2 IDH2 MAP4K1 SH2B3 IL6ST GNAI1 PIERCE2 CYLD ARHGEF12 SOX8 WNK1 APC RAD21 MORC4 TFPT TRAF7 PIK3R3 KALRN AKT1 P2RY8 NBPF1 ZNF483 ERBB2 PDGFRA EPS15 NONO NTRK2 RPL5 PDSS2 MLH1 NCOA1 PLCB1 PPARG ATIC CLTCL1 MICAL2 MAT2A BCL11B KEL FOXA2 FAM131B BNC2 TFDP1 CCDC6 USP9X SEPTIN9 TSC1 CTNND1 FCRL4 SF3A3 ARHGAP29 LCK UPF3B AXIN2 TP53BP1 RBBP7 TXNIP NEDD4L KLF4 PIK3C2B RPS2 ERC1 YBX3 QKI RFC4 CAMTA1 MAP3K13 ATR IRF7 POU5F1 GNAQ TPM4 BANP SLC45A3 TFE3 YWHAE CDC27 LEF1 FBXO11 CUL1 HNRNPDL CBFB CDKN2B AHNAK MGA RAF1 ACAD8 CIITA CD200 BRAF RBM15 MUC20 ARAP3 UBA2 TNF HMGA2 MMP2 RBM10 CCNE1 UNC5D HERPUD1 TOM1 BLM RPGR CBLB CHN1 AXIN1 NFATC2 RPL10 PTEN MYOCD TNFRSF17 RHOH BCLAF1 EPHB2 EPOR ASH1L PTPRC RASGRP1 CNBD1 NFATC4 MYH10 NAP1L1 AJUBA NUP107 MAP3K1 FGFR4 AMER1 KDR MSR1 BHMT2 BTLA RELN PCDHB11 SET NR3C1 ATM SEPTIN5 RUNX1 ADNP SOX9 WASF3 IKBKB NF2 PSMA6 PRDM1 RABEP1 NRAS LRIG3 ELOC RAG2 LMO2 PDGFRB ADAMTS16 AGO3 PIM1 PMS2 CDKN1B CNTRL CHCHD7 MAX KMT2D SND1 EZR TPR CBL FXR1 MYO5A TRIM27 TCEA1 BCR SMAD4 PABPC1 NUTM2B MITF OTUD7A FUBP1 H1-4 SEPTIN12 MLF1 KEAP1 HOOK3 TPX2 LCTL NOTCH1 SRGAP1 NDRG1 ZNF180 MPDZ TPMT BRINP3 NSD2 F8 TCL1A STK11 STARD13 FKBP5 SRGAP3 SRSF2 XPO1 TP53INP1 PRRX1 CCDC120 FANCI RMI2 RAD23B HDAC9 ARID4B BMPR2 ADGRL2 FAT3 INTS12 RPL11 ARID1A CUL4B LMNA IKZF1 MDM4 RPS15 GAS7 POLE FGFR2 NUTM1 MACF1 CARS1 BRCA2 LPP PSIP1 BCL9 SMURF2 CHD3 TTL SNX25 EBF1 UBR5 IRS2 ERBB3 TDRD10 DDIT3 ACTB ACTG1 CD70 ARNT PTPRF CCND1 APAF1 EWSR1 U2AF1 SEPTIN6 RIT1 ALKBH6 ACACA FGFBP1 PRKAR1A TPM3 SMC1A TBX3 CCND2 APOL2 NAB2 EZH2 GATA2 TCF7L2 JAK1 KMT2C NFE2L2 KNL1 TCP11L2 PIK3R1 ZNF750 CSNK1G3 HOXC11 CDH18 PML ACSL3 CSDE1 TENM2 CSF3R IRF4 TFDP2 FAF1 SRSF3 JAK3 PSMD11 RHOT1 FRMD7 COL5A1 PPP2R1A KMT2B NR4A2 MTOR MEF2C PAX8 HOXD11 MDM2 MAP2K1 NR4A3 KLK2 ADARB2 ARFGEF2 ZBTB16 CDH11 STAG1 DDX5 CANT1 PPM1D GMPS CREB3L1 ATF1 BABAM2 FLI1 CSNK2A1 HGF CACNA1D MED23 HMGA1 CHIC2 NT5C2 GRM1 TAOK1 DIAPH1 ITPKB DDX10 ATG16L1 NT5C3A RSPO3 PTPN11 CDH1 FLG ZCCHC8 BCL6 PRDM16 NFIB ZIM2 TJP2 EPHA1 ELL RAG1 NCOA2 OR52N1 PKHD1L1 STAT6 VHL CDKN2A CUX1 TNPO2 IL7R CLIP1 LHFPL6 BCL11A HSPA8 CD274 ASXL1 TET3 OLIG2 TNFAIP3 CIC FHIT RAC1 TCF3 OMD GNG2 ETV4 DAXX PLXNB2 MUC17 COL2A1 CDK6 ATP5F1B GPS2 AHR USP6 LNPEP STAT5B SLC1A3 NALCN EIF4A2 BAP1 GOPC MN1 SSX2 NKX2-1 MLLT11 IRF2 DDX6 DNAH12 CASP8 AFF3 TNPO1 GNB1 CAST SOS2 MLLT3 EIF4G1 IL21R LASP1 RNF43 DNM2 EIF3E MET PLAG1 IRF8 ARID1B STAG2 KIAA1549 DHX35 JAZF1 MYH11 AQR CNOT4 FRG1 RAD51B IREB2 MSH2 TRERF1 SEC31A KIF2B MYCL LMO1 FAS STAT3 FOXL2 TRIO CTR9 PAX5 KDM6A TBC1D12 PRKCZ KRAS COL5A3 MNX1 DEPDC1B IL2 STX2 CD79A YBX1 CD74 NCOA4 NACA SLC44A3 ATP1A1 AHCTF1 EPHA2 CIMIP2A IDH1 TSHR CEP76 PDAP1 SPOP ARID2 SOCS1 TAOK2 FOXO3 FCGR2B PLCG2 MAGI2 CRTC3 SYK STAB2 ARID4A IPO7 GOLGA5 INPPL1 PTCH1 KAT6B PDCD2L AFDN REL BRWD1 MAP3K4 CYTH4 HIP1 JAK2 TNFRSF14 CDK4 ABL2 RPSA2 RANBP2 PTPRK ETV5 ZRANB3 PTGS1 COX6C MBD1 KLHL8 EIF4G3 MPL CSF1R FUS BRD4 ALPK2 LAMA2 ACVR1B SS18 MLLT10 H4C5 HLF ARHGAP26 PWWP2A MCM3 MAGEC1 PHOX2B PIP5K1A ZFP36L2 FGFR1 FIP1L1 RNF213 ZNF638 ADAM10 TIMM17A PCDH18 CHD1L JUN RPN1 KIF5B DHX9 SVEP1 CD1D MAML2 TRIM13 MGMT MYH9 ERG KIT ETNK1 ALDH2 ZNF620 TLX3 PDZD2 GSTA2 MAP2K4 MECOM TET1 NUTM2A CSMD2 PER1 LYL1 FGFR3 MSH6 KDM6B FOXQ1 HNRNPK RASA2 ACVR1 LRPPRC ACTG2 GPHN MAP3K11 CHD8 EML4 MAF NUMA1 RUNX1T1 NUP214 WHR1 FAT1 ARHGEF2 INPP4A ZMYM2 TRIM24 ACO1 OR4A16 ZC3H11A RB1 SMAD2 MYB CTNNB1 EPHA4 POM121 IRF6 SPRR3 EGFR GPSM2 MTCP1 MYOD1 SIN3A NUP98 CHD9 DICER1 PRRT2 CARD11 CARM1 SDC4 STRN STIL LDHA ZNF384 PRSS3 CAD FNBP1 ELK4 KDSR ARFGEF1 CASP1 RAP1GDS1 SMARCB1 ACVR2A SPTAN1 GNAS SLC25A6 MYD88 AFF4 DIS3 ARHGAP35 SF3B1 AZGP1 MRTFA MYH14 XIRP2 PDGFB TOX FLT3 ASMTL AKT2 TFRC HSP90AB1 MNDA AFF1 MYBL2 SH3GL1 CREB1 SACS XRN1 SELP STIP1 CHD6 WWTR1 SNX29 GATA1 CUL2 GRIN2A ITGA9 SOX17 DCTN1 ARFGAP1 RXRA GOT1 COL1A1 EIF1AX HOXC13 FN1 THRAP3 NUP210L H3C2 SYNCRIP MSH3 GRM3 RHEB ANK3 RBM5 GATA3 EED ERBIN MPO ATRX NSD3 CLSPN PIK3CB ZNF814 ASPSCR1 SUZ12 NTN4 FOXO1 CEP89 CNBP PSME3 VTI1A DDX3X ACSL6 MSN FSTL3 PTPN13 MED24 NFKB2 FOXA1 CRNKL1 DMD TOP1 PRCC PABPC3 CCND3 GNPTAB IKZF2 H3-3B EIF2AK3 PHF6 POU2AF1 TENT5C
